Gene lists read by software from the paper's tables and supplementary files (Rummagene). Names were converted to human gene symbols, whatever the organism studied; row order is not kept.

Genes (99): ACKR3, CCL1, CCL11, CCL16, CCL17, CCL18, CCL19, CCL2, CCL20, CCL21, CCL22, CCL25, CCL27, CCL3, CCL4, CCL5, CCL7, CCL8, CCR1, CCR10, CCR2, CCR4, CCR5, CCR6, CCR7, CCR8, CCR9, CD4, CD40LG, CSF1, CSF1R, CSF2, CSF2RA, CSF2RB, CSF3, CX3CL1, CXCL1, CXCL10, CXCL11, CXCL12, CXCL13, CXCL2, CXCL8, CXCL9, CXCR2, CXCR3, CXCR4, CXCR5, EBI3, EGFR, FAS, FASLG, FLT3, FLT3LG, HGF, IFNA1, IFNAR1, IFNB1, IFNG, IL10, IL13, IL17A, IL17RA, IL18, IL1A, IL1B, IL1RN, IL2, IL21R, IL22, IL32, IL33, IL4, IL6, IL7, KIT, KITLG, MET, MIF, MST1, PF4, PF4V1, SPP1, TGFB1, TNF, TNFRSF11A, TNFRSF11B, TNFRSF13B, TNFRSF14, TNFRSF18, TNFRSF1A, TNFRSF1B, TNFSF10, TNFSF11, TNFSF13, TNFSF13B, TNFSF9, XCL1, XCR1
Column: data_sheet_1.csv--cytokine
Caption: Click here for additional data file

Genes (8): CCL19, CCL21, CCL5, CCR7, CSF2, CXCL12, TGFB1, TNF
Column: fimmu-08-01656.nxml--Unnamed_0
Caption: be detected. This led to the identification of 8 relations containing tolerogenic APCs (Table **5**)  Relations of tolerogenic APC types found by the ICRel systemTGFB1IL33CCL8TNFTNFRSF1BTNFRSF1ACXCL2IL10

Genes (8): CCL8, CXCL2, IL10, IL33, TGFB1, TNF, TNFRSF1A, TNFRSF1B
Column: fimmu-08-01656.nxml--Cytokine

Paper: PMC5712582
